Paper: PMC2679420
Source: Rummagene, which extracts columns of genes from supplementary tables. Genes are given as human symbols even where the study used another organism, and not in the table's order.

Column: nihms96472.nxml--Primers
Caption: Different behaviors of the C**4**  Gene Expression Downregulated by Inhibition of AMPKOPHN1GSTA1TP53TG3LITAFBTG1RND3PTPRRGJB2BIRC3RGS2MMP16EGLN3MATN2LMO4PSMB8CD24PLA2G2ATNFSF15CMKOR1EGFCDH3MAGEA4
Genes (6): FN1, GAPDH, IGF1, IGF1R, LITAF, PCNA

Column: nihms96472.nxml--Gene
Caption: Different behaviors of the C**4**  Gene Expression Downregulated by Inhibition of AMPKOPHN1GSTA1TP53TG3LITAFBTG1RND3PTPRRGJB2BIRC3RGS2MMP16EGLN3MATN2LMO4PSMB8CD24PLA2G2ATNFSF15CMKOR1EGFCDH3MAGEA4
Genes (22): ACKR3, BIRC3, BTG1, CD24, CDH3, EGF, EGLN3, GJB2, GSTA1, LITAF, LMO4, MAGEA4, MATN2, MMP16, OPHN1, PLA2G2A, PSMB8, PTPRR, RGS2, RND3, TNFSF15, TP53TG3
